Paper: PMC11754192
Source: Rummagene, which extracts columns of genes from supplementary tables. Genes are given as human symbols even where the study used another organism, and not in the table's order.

Column: Table2.xlsx-LC_LRIs_Chen_et_al_2022-L
Genes (215): FCN2, APLN, CNTN2, TNC, RGMB, BMP2, SERPINE1, INHBE, COL4A1, UBC, SLIT3, ASIP, CTHRC1, RIMS1, NID1, SERPINE2, LAMA3, CRH, CXCL2, NLGN3, NUCB2, WNT5A, COL4A2, NLGN2, GIP, LAMB3, HSP90B1, TGFB3, COL5A1, C3, LGALS1, PDGFB, RLN3, RPH3A, SCGB1A1, CDH1, DLL3, LRPAP1, NPY, COL1A1, LTBP1, CXCL12, FGF2, CELA3B, ADCYAP1, DSCAM, NRG3, COL3A1, VTN, OXT, TPH1, LAMC3, OLFM2, GALP, WNT7B, DLL4, VEGFA, ADAM12, F8, HRAS, LAMB2, RELN, AGRN, GNB3, GPC6, NTF4, TGFA, CXCL1, IRAK4, TGFB1, NTN4, NXPH1, SLIT2, L1CAM, ICAM1, BCAN, INHBB, TLN1, LTBP3, AREG, INHA, RTN4, LPA, WNT2, KNG1, PCSK9, GDNF, SEMA3F, PLAT, INHBA, PSPN, MDK, LTF, WNT1, THBS2, LAMA5, CD14, BDNF, PDYN, LAMC1, MFGE8, MMP9, JAG2, ZG16B, UBB, HLA-B, FGG, SELPLG, TF, NTF3, RSPO3, BTC, PTHLH, AGT, GPC3, CCN2, LPL, FGA, EDIL3, LY86, COL5A3, MMP2, APOB, BMP7, DLL1, MATN1, NPPA, NXPH3, RPS27A, GDF1, CALM3, NCAM1, GDF9, SERPINC1, DLK1, WNT11, LAMB1, NRG2, PNOC, WNT4, SCT, COL18A1, NTN1, NID2, NRG1, HP, WNT7A, GHRL, THBS1, WNT3A, LAMA2, APOC2, VCAN, LIPC, FN1, EFNB1, TCN2, EFEMP2, CD36, SFRP1, GDF5, DCN, CXCL16, DHH, FGB, HGF, RSPO2, C1QTNF1, CUBN, HSPG2, SHH, CPAMD8, LAMC2, NCAN, CCL16, PTH2, VEGFC, PENK, RGMA, FCER2, APOE, UBA52, APP, ICAM3, CRIPTO, APOA1, RSPO1, UCN2, DUSP18, IHH, FGF13, ARTN, ADM2, LAMA1, RSPO4, LEP, POMC, SLIT1, NPB, TG, PDGFA, HBEGF, HPX, SEMA6D, PYY, CXCL3, SYK, SORBS1, PDGFD, EFNB2, JAG1, PLAU, RBP4, NLGN1, ADM

Column: Table2.xlsx-LC_LRIs_Chen_et_al_2022-R
Genes (123): AVPR2, CALCR, CRHR2, CDH2, TLR9, FCGR2A, MYLK, COL17A1, FZD5, PTH1R, CD74, GRIN2D, GRM1, GIPR, SLC18A3, GFRA2, NRXN2, CHRM3, TGFBR2, FZD9, NTRK3, GRM5, PTPRC, GPC1, RIPK1, ITGA7, ITGB8, CD19, ADRB2, SCN5A, GPR39, FZD2, NRXN1, UNC5A, PTPRF, DDR2, RXFP1, NRXN3, SCN8A, TMPRSS6, ERBB3, NEO1, NOTCH3, LRP2, PTH2R, GPC2, LRP1, PTCH1, GPIHBP1, GPC5, VIPR1, CANX, LGR6, NTRK2, CR2, CHRNA4, HTR7, ERBB4, ZNRF3, ROR2, SDC4, TSHR, MC1R, RAMP1, SDC1, LRP8, PTPRD, TLR1, VIPR2, ALK, FZD7, TLR6, ROBO2, TLR7, PTCH2, NPY1R, ERAP1, APCDD1, SLC17A7, FZD8, CD81, ADCYAP1R1, GPC4, SCTR, LDLR, HTR6, NPR1, DCC, GALR1, RTN4RL1, CD36, CACNA1C, ERBB2, SDC2, STRA6, FXYD6, IL2RG, ATP1A3, PLXNA1, LGR5, NRCAM, NPY2R, ITGB2, FZD10, ITGB4, SLC18A2, COL13A1, ADRB3, PDGFRB, NTRK1, ITGB3, AQP1, ACVR2B, FZD1, GFRA1, CD180, CATSPER1, ADRA2A, SDC3, GHRHR, HTR4, GABBR2, ITGB5

Column: Table2.xlsx-HD_LRIs_Chen_et_al_2022-L
Genes (62): FGA, F13A1, JAM3, ICAM3, PF4, CXCL5, COL6A3, THBS1, LAMB2, ADAM9, ANGPT1, MMP9, CD14, PDGFB, VCL, CALM2, PDGFA, PLAT, COL4A3, C3, KITLG, EFNB2, SELPLG, CCL5, BDNF, APP, VWF, CXCL16, CALM3, ADAM12, C5, SERPINE1, NID1, TLN1, LGALS3BP, HP, PDGFC, GNAS, LAMC1, PON2, TGFB1, PPBP, VEGFC, APOB, ALOX5AP, VCAN, SYK, ITGB3BP, SPON2, GNAI2, CD22, CXCL3, TIMP1, ICAM1, PSAP, MRC1, MMP1, DUSP18, CALM1, ADAM17, LIPH, VCAM1

Column: Table2.xlsx-HD_LRIs_Chen_et_al_2022-R
Genes (26): MYLK, FCGR2A, GP1BA, ITGA2, ITGAV, LPAR1, ITGA2B, RPSA, HTR2A, PTPRC, ITGB2, PDGFRA, PTPRA, CD63, GP6, PECAM1, ITGB1, ITGB5, ITGB3, ALOX5, EPOR, LPAR4, S1PR1, PTGDR, ADRA2A, SORT1

Column: Table2.xlsx-LC_LRIs_Zhu_et_al_2021-L
Genes (201): LAMA3, MYOC, NTN4, NCAM1, C3, COL5A1, PCSK9, ADAM12, TGFA, MMP9, LAMB3, GHRL, C1QB, CCL28, TAC1, LAMC2, ICAM1, LEP, COL2A1, CALCA, RSPO3, FCN2, LAMC3, NXPH3, COL1A1, PTN, WNT3A, NLGN3, TLN1, CDH1, NTF4, GIP, OLFM2, LRPAP1, DSC3, RPH3A, WNT11, CELA3B, APOE, VEGFA, TGFB1, CALCB, EREG, RSPO1, EFNA5, DLK2, RBP4, FGF2, PYY, NRG2, TPH1, WNT1, EFEMP1, CPAMD8, EFEMP2, FGF17, RSPO4, CALM1, GDNF, DSC2, DUSP18, MDK, BDNF, MFAP2, DLK1, ADM, WNT5A, POMC, APOB, LAMA5, AVP, RELN, BTC, GDF9, INHBE, SOST, NPNT, SLIT1, MFGE8, COL4A1, HGF, TFPI, TNC, L1CAM, CUBN, NRG1, RBP3, ARTN, FGF13, NTN1, INHBA, PLAT, MMP2, FGL1, FN1, RIMS2, GNB3, SHH, CALM3, GPC6, SLIT2, WNT8A, SFRP1, DLL3, NID2, HRAS, NXPH1, AHSG, LAMA1, DLL4, NID1, KNG1, JAG1, AREG, RSPO2, SHANK1, ITGB3BP, SEMA6D, LPA, ADCYAP1, LAMB1, NLGN2, APOA2, FGF1, EFNA3, ADM2, LTF, DCN, INHA, IGFBP4, PTHLH, HSPG2, SYTL3, KISS1, FGF5, SORBS1, SEMA3A, COL18A1, CNTN2, SLIT3, INSL3, SCGB1A1, LPL, THBS2, JAG2, GDF2, CALM2, WNT2, BMP7, AGRN, PLAU, NPY, APOC2, BMP2, TF, TG, SERPINC1, PDGFB, AGT, HBEGF, WNT4, CCL5, DHH, PLTP, REN, APOA1, CRH, CAMP, GALP, LAMB2, NCAN, SEMA3F, HPX, APOA4, PDGFD, GPC3, EFNB2, NRG3, WNT7A, TAC3, COL5A3, ZP3, NTF3, DSCAM, THBS1, IHH, PSPN, TCN2, NLGN1, RIMS1, OXT, PTH2, AMH, MFNG, VTN, WNT7B, BCAN, LAMA2, DLL1, SERPINA1, VWF

Column: Table2.xlsx-LC_LRIs_Zhu_et_al_2021-R
Genes (115): GP6, SDC2, HTR6, AGTR1, GRIN2D, HTR7, CALCR, COL13A1, ROBO2, ATP1A3, GFRA4, PTCH1, NOTCH3, PTCH2, ADRB2, NRXN3, CRHR2, ITGA10, GFRA2, TSHR, SCN5A, NPY1R, MC1R, GABBR2, PTH2R, NRCAM, ITGA8, LGR6, GPC1, DCC, AVPR1B, GFRA1, FZD2, SCTR, CACNA1C, NOTCH1, FXYD6, INSR, MMP24, DSG2, ITGB3, SCN8A, ITGA2B, SDC3, FZD7, GRM5, GALR1, SLC17A7, GPR39, EPHA1, FZD9, ADRB3, NTRK2, ITGB8, TMPRSS6, GPC4, PTPRF, GP1BA, CHRNA4, GIPR, NPY2R, FZD4, LRP1, SLC18A3, LDLR, ERBB3, GPIHBP1, FGFR4, PTH1R, RAMP1, GRM1, CCR3, SDC4, ROR2, LRP8, FZD10, NTRK3, ERBB2, NRXN1, ENG, FZD8, GAS1, COL17A1, PDGFRB, VIPR1, FZD5, EGFR, AQP1, STRA6, ADCYAP1R1, ACVR2B, SMO, LRP2, RPSA, NTRK1, ASIC3, ERBB4, MYLK, HTR4, VIPR2, ITGB4, TACR1, SDC1, ALK, CRHR1, PLXNA1, LRP5, GPC2, FZD1, CDH2, CHRM3, ZNRF3, NRXN2, GHRHR, ABCA1

Column: Table2.xlsx-HD_LRIs_Zhu_et_al_2021-L
Genes (151): ADM2, LAMC2, PDGFD, RSPO4, WNT5A, NRG1, PLAT, SLIT1, JAG2, FGF13, NCAM1, SYK, LAMA2, RPS27A, EFEMP1, NID2, DLL1, LAMC1, FGF12, FARP2, FGF2, L1CAM, PCSK9, DLL4, BCAN, BMP2, TCN2, EFNB2, UBA52, SEMA3F, NCAN, LPA, EFNB3, DLK1, AVP, C3, NPY, CD36, HBEGF, APOC3, UBC, PDGFB, COL18A1, INHBA, ITGB2, RSPO1, LRPAP1, TGFB3, LAMA3, MDK, FGF11, POMC, FGF17, CCL28, CUBN, RSPO3, LAMA1, SEMA6A, COL5A3, WNT1, CDH1, SHH, TNC, EFNA3, IGFBP4, CXCL3, HSPA1A, THBS2, SEMA4C, CPAMD8, HSPG2, S100A8, MMP2, CCL5, JAG1, NXPH3, SEMA5A, VEGFA, NRG3, DUSP18, HMGB1, TF, SERPINE1, FGF1, COL1A1, WNT7A, AGRN, MFNG, NID1, GDNF, LTBP1, VWF, DLK2, GAL, ADCYAP1, LAMB1, FGF8, NLGN1, APOB, RIMS1, FGF19, HRAS, CALM3, UBB, MFGE8, NTN1, TG, FCN2, PDGFA, SEMA3A, EFNB1, AMH, IL15, RELN, SERPINE2, SOST, ICAM1, TGFA, COL2A1, C1QB, ADAM12, RBP3, COL4A1, CXCL2, CCL21, LAMB2, SEMA4A, MFAP2, WNT7B, LAMA5, FN1, COL5A1, SLIT2, CXCL12, DLL3, RPH3A, LAMC3, MMP9, APOE, EFEMP2, NLGN2, LAMB3, SEMA6D, VCAN, WNT3A, BDNF, THBS1, IRAK4, BMP7, NRG2, NLGN3

Column: Table2.xlsx-HD_LRIs_Zhu_et_al_2021-R
Genes (92): ITGA10, ATP1A3, GALR2, ITGB4, ALK, EGFR, MC1R, PLXND1, ITGB8, LRP8, FCGR2A, PLXNB2, SDC3, MYLK, ADRB3, ROBO4, NTRK2, LGR6, ERBB2, GRM1, MET, CACNA1C, SCN8A, ROR1, ENG, ERBB3, GFRA1, ZNRF3, NOTCH3, CHRM3, PLXNA2, CHRNA4, PLXNA1, ROBO3, PTPRF, SLC17A7, LRP1, CCR10, SDC2, FGFR4, SDC4, SLC18A3, FZD9, VIPR1, FZD10, SCTR, LRP5, SCN5A, NOTCH4, NRXN2, VIPR2, LRP2, PLXNA3, GRIN2D, NOTCH1, UNC5B, TLR4, TMPRSS6, LGR4, TLR1, RET, GP1BA, NRXN1, EPHB3, SLC18A2, GRM5, PTCH2, ITGA7, PTCH1, CD151, FZD8, PLXNA4, COL13A1, FZD1, THY1, PDGFRA, PDGFRB, PTPRS, LDLR, IL2RB, EPHB1, SDC1, COL17A1, FZD5, GFRA2, CATSPER1, BOC, GPC1, ADRA2A, GPC2, NRXN3, ITGB5

Column: Table2.xlsx-LC_LRIs_Bulk-L
Genes (117): MFNG, CD40LG, COL14A1, CCL11, PTGS2, BMP7, PGF, EFEMP2, ALOX5AP, TNC, JAG1, LAMB1, LAMA2, ICAM3, DLL1, TGFB3, ICAM5, IL12B, IL2, PNOC, ADAM9, EBI3, SYK, ICAM2, VCAN, VEGFB, POMC, EFNB1, SELPLG, CCL22, INHA, ITGB2, CCL3L1, CTHRC1, TNFSF13B, BMP4, B2M, MMP7, ADAM28, THBS2, FCER2, VIM, SEMA4A, CCL4, HSPG2, COL2A1, CCL20, CCL3, PLAU, HAS2, LTA, ANXA1, LAMC3, IL12A, IL15, GDF11, TYROBP, ANGPTL1, CXCL12, CD22, COL5A2, CXCL16, SFRP1, TNFSF8, TIMP2, JAG2, PKM, LAMA1, SEMA4D, TNF, SEMA3G, EFNB3, CD86, SPP1, C3, CCL2, C1QA, NTF3, SPINT1, WNT1, MMP9, ADAM15, VEGFC, LGALS9, FBLN1, IL16, LAMC1, SEMA3C, MFGE8, COL1A1, TNFSF13, BTLA, PDGFB, CXCL9, LY86, GDF2, DLL4, SEMA3A, F13A1, WNT7B, ADAM17, DSC2, MMP12, HGF, CCL17, CD80, WNT4, MFAP2, COL3A1, EFNA5, CLCF1, COL1A2, CCL19, CCL5, LAMC2, LAMA5, CCL21

Column: Table2.xlsx-LC_LRIs_Bulk-R
Genes (96): CCR4, TYRO3, CD28, CCR6, EPHB3, ITGAD, IL12RB1, ITGB5, CD151, ADRA2A, IL2RG, ITGA6, PLAUR, CD72, ACVR2B, NOTCH1, ITGA11, FZD6, FZD8, ITGA2B, ITGA4, LINGO1, ITGB2, CCR2, FZD1, NRP2, EPHB2, COL13A1, EDNRA, BMPR2, NOTCH4, TREM1, DDR2, CD180, BMPR1A, ENG, ITGB1, HAVCR2, CTLA4, PDGFRB, TNFRSF11B, FZD7, IFITM1, ITGA5, KCND1, CD79A, DSG2, KCNA3, THY1, CCR1, TNFRSF13B, GRIN2D, CD247, SELL, NRP1, ST14, ALOX5, CR1, TEK, CR2, EPHB6, TNFRSF17, ITGA8, CXCR3, PLXNA1, CCR7, DDR1, TLR1, IL15RA, PTPRC, S1PR1, TNFRSF1B, NOTCH3, FCGR2A, ITGA3, TRAF2, NGFR, PLXND1, CCR5, KCND2, IL27RA, PTPRS, CD4, FLT4, SELP, TNFRSF8, FZD2, ITGAV, CD44, CCR8, TNFRSF13C, HLA-F, ITGB4, ITGB8, ITGAM, CRLF1

Column: Table2.xlsx-LC_LRIs_SC-ligand_complex
Genes (362): BGN, CCL26, HEBP1, IL1B, FGA, MTMR4, AHSG, ADAM10, LAMC3, FGF12, BTC, PVR, HRG, GNAI2, NCAM1, IL1RN, COL4A1, CXCL1, COL4A2, VCL, NRG4, EDN1, VEGFC, FASLG, DLL1, IGF2, TSLP, COL3A1, GAS6, SPP1, LGALS8, BST1, MFNG, CRP, PLAU, SERPINA1, LRPAP1, RPS19, CTHRC1, CCL2, GSTP1, EBI3, TGS1, CXCL11, LAMA5, NAMPT, PLTP, COL5A3, SELPLG, CD24, VEGFA, ADM, PROC, VCAM1, C4BPA, TNF, DKK1, ANGPTL1, SEMA3G, SEMA3E, TGFB1, CD14, LGALS1, FGL1, TYROBP, IL15, CXCL13, FGF2, CLCF1, COL16A1, PDGFA, CALM2, EFNB1, CCL4, COL1A2, TF, CALM1, C5, IRAK4, APOA4, GPC3, REN, CD6, COL18A1, HGF, ZP3, EFNA5, TIMP2, CFH, LIN7C, COL5A1, COL4A5, A2M, CD5L, COL5A2, HLA-E, LUM, TNC, EFEMP2, PSEN1, SEMA5A, ANGPT2, SEMA6A, SERPINE1, TP53, EFNA1, NTS, CLEC2B, PIGF, LPL, CXCL9, INHBA, EFNA3, BMP2, UBB, EFNB2, HSPA1A, ICAM2, APOB, IFNG, MDK, PSAP, RGMA, SERPINC1, AZGP1, SLPI, HSP90B1, IL7, S100A1, NID1, CXCL16, PECAM1, HRAS, KNG1, LTBP1, ICAM1, CCL14, SAA1, S100A9, EREG, FADD, FBN1, PLAT, CXCL5, LAMB1, TGFB3, THBS2, LILRB4, FBLN1, KLRB1, CD40LG, F12, LTB, S100A8, SPTAN1, LIPC, LAMA2, OSM, TCTN1, PDAP1, APLN, AGT, SEMA3F, HSP90AA1, F2, HPX, EFEMP1, THBS1, DCN, TGM2, SCGB3A1, APOE, PROS1, CGN, DSC2, SHBG, AREG, DUSP18, ALOX5AP, CD48, CCL28, PTN, F10, ITGB2, DEFB1, CD70, JAM3, MMP7, CD86, ICAM4, CXCL12, ICOSLG, COL9A3, HBEGF, IL34, CCL21, GREM1, COL14A1, CALR, IL16, RELN, PDGFD, FGF21, QDPR, NTF3, GPC6, APP, PKM, ADAM9, COL8A1, PLG, PDGFB, MFAP2, DLL4, COL1A1, ANXA1, VEGFB, SEMA4D, CEACAM1, DKK2, HSPG2, SERPINE2, COL6A3, CCL15, SPON2, ANGPT1, TNFSF12, JAG2, ANGPTL4, CALM3, MMP2, ADAM15, ARF1, APOA2, HLA-F, LAMC1, PTHLH, GDF11, PODXL, SPINK1, PCSK9, ACTR2, TIMP1, FIRRM, UBA52, IL18, TNFSF14, SEMA4A, RPS27A, BSG, NPNT, LTBP3, VTN, ICAM3, APOC2, C3, UBC, CD99, POMC, NUCB2, CD160, COL6A1, MMP9, NGF, ADA, PTDSS1, RGMB, CD34, LAMA4, HSPA8, ACE, FGF14, TIMP3, CD58, SEMA4C, CXCL10, GZMB, P4HB, CNTN4, APOC3, LGALS3BP, CP, TNFSF10, CCL20, VIM, CXCL8, SERPING1, C1QA, CCL5, HP, FGF13, IGF1, INHBB, RARRES2, ITGB3BP, PGF, VCAN, COL6A2, GPI, ADAM28, B2M, CD52, MBL2, SORBS1, LY86, C1QB, HLA-B, GNAS, CDH1, FN1, F7, APOD, MRC1, LAMB2, HLA-A, PTMA, VWF, ARPC5, FABP5, MMP1, ANGPTL3, APOA1, F8, CCL3, CCL16, FGG, CD22, SYK, IL10, MFGE8, TNFSF13B, F13A1, CD55, CXCL6, CD1D, PDGFC, FYN, PTGS2, CD36, AGRN, EFNA4, LGALS9, LYZ, ZG16B, SEMA3A, JAG1, RTN4, PRSS23, FGB, CD59, ST6GAL1, CSF1, EDIL3, IGFBP4, HLA-C, TLN1, CD47, TFPI, SEMA6D, ANGPTL2, ADAM17, HMGB1

Column: Table2.xlsx-LC_LRIs_SC-receptor_complex
Genes (318): FLT1, IL18BP, GPR20, THY1, IFNGR1, CXCR4, PTPRF, F2RL1, EPHA1, TGFBR3, CD38, PLXNA3, IGF2R, TNFRSF17, PLSCR4, AGTR1, GPC1, LIFR, EPHA4, PGRMC1, NGFR, NT5E, TLR2, TRAF3, TYROBP, NCSTN, SIRPG, TGFBR2, LDLR, CD47, TNFRSF14, ITGB2, PTPRM, ITGAL, ST14, SCN4A, ERBB3, PVR, CSPG4, CDH5, CD209, OLR1, FGFR3, TREM1, PLXNA2, ITGA5, CD9, RAMP3, ITGA4, MTTP, NOTCH3, F2RL3, ACKR3, KLRD1, PTPRS, FPR1, TBXA2R, TNFRSF13B, NRP1, BDKRB2, CD27, TNFRSF1B, ADGRL4, TMEM222, ACVR1B, CD74, BMPR1A, MERTK, ROBO1, TFRC, EDNRA, APLP2, IFITM1, ITGAM, S1PR5, IL10RB, CXCR5, IL7R, ADAM17, FGFR4, PLAUR, CD109, TEK, OCLN, EPHA3, CD48, TNFRSF13C, S1PR3, CCR7, DPP4, KEL, SELE, SPN, ASGR2, ENPEP, INSR, C5AR1, SELP, LTBR, ITGB4, DYSF, IL6ST, CD3D, ITGB5, HLA-F, CD28, IL27RA, PDE1A, ALCAM, PTGDR, ACVR1, PLXNB2, C3AR1, CD96, CCRL2, AXL, CD81, PDE1B, KLRG1, ERAP1, CACNA1C, CD19, PTPRG, CD46, TLR5, SDC4, LAIR1, CSF1R, PLXNB1, SCARF1, ENG, PROCR, FAS, CD82, CD151, KLRF1, TNFRSF12A, CCR6, TMEM67, TRAF2, ITGAV, GPR37, IFNGR2, ITGA2, CTLA4, APLNR, IL10RA, RPSA, CANX, SIRPA, TNFRSF10B, FCGR1A, LEPR, SELL, ROBO4, CXCR3, LILRB2, TNFRSF25, SLC16A4, PDGFRB, ADGRG1, S1PR4, PECAM1, IL1RAP, ATP6AP2, SIGLEC10, BAMBI, EGFR, CD40, GPIHBP1, PTPRC, PTH2R, LY96, HMMR, SDC1, CD4, CMKLR1, MAGED1, CD5, PTPRA, VIPR1, FCGR2A, BCAM, LILRB1, CDH2, CD93, IL2RG, ACVR2A, TNFRSF10D, NOTCH4, THBD, AQP1, LRP1, MARCO, CLEC2D, CD36, ITGA7, ITGAE, SDC2, PILRA, EPHB6, EDNRB, ITGB7, TMPRSS6, KLRC2, HAVCR2, PDGFRA, PLD2, CD247, MET, PLXND1, ASGR1, IL1R2, TNFRSF11B, ADCY7, EPHA2, ICOS, CHRM3, LSR, CCR10, KCNA3, PLGRKT, LYVE1, SLC40A1, F3, CD69, FZD6, ADGRE5, PRLR, EPHB4, ACKR1, F2R, F11R, NRP2, NOTCH1, NOTCH2, CLDN4, AMFR, CCR1, TLR4, ACVRL1, RIPK1, NTRK2, ITGA6, TREM2, PTGIR, CD3G, LRP5, CD72, FZD5, EZR, KDR, CXCR6, ITGB1, MYLK, CCR2, TGFBR1, ALOX5, DDR2, CD2, IL1R1, IL2RB, UNC5B, TFR2, PTH1R, ITGA3, TRADD, ADRA2B, PTPRB, KLRC1, ADGRE2, CALCRL, IL2RA, LRP6, CD22, SORL1, CD63, FPR3, RAMP2, CD79A, TIE1, JMJD6, DSG2, IL17RC, RXRA, KIDINS220, HFE, EFNA3, ESAM, CAV1, TNFRSF1A, BMPR2, S1PR1, IL15RA, ERBB2, GJB2, ITGA1, ITGA9, IGF1R, OSMR, CD180, C5AR2, ABCA1, ADRB2, MSN, FLT4, SMAD3, CD44, TNFRSF21, VANGL1, TNFRSF10A, SORT1, SDC3, SCARB1, FGFR1, TIGIT, CDH6, ITGAX

Column: Table2.xlsx-ESCA_LRIs-L
Genes (44): ADAM9, NID1, CALM2, LGALS1, VEGFC, LGALS3BP, VCAM1, MMP1, CALM3, PSAP, SYK, VCL, GNAS, LAMB1, JAM3, LIPH, CALM1, ADAM28, TLN1, PDGFB, BMP6, LTBP1, PDGFD, MRC1, COL6A3, ITGB3BP, CD22, DUSP18, LEFTY1, TGM2, TGFB1, ANGPT1, F13A1, ADAM17, GNAI2, PDGFA, LAMB2, LAMC1, THBS1, FN1, PDGFC, VWF, ADAM12, SERPINE1

Column: Table2.xlsx-ESCA_LRIs-R
Genes (23): ITGA2B, ITGB5, TBXA2R, PDGFRA, FCGR2A, PTGDR, GP1BA, ACVR2A, SORT1, ITGA2, VIPR2, ITGAV, PTPRC, RPSA, ITGB1, CD36, ITGB3, LPAR4, ITGA4, F2R, PTGIR, LPAR1, MYLK

Column: Table2.xlsx-STAD_LRIs-L
Genes (52): LILRB4, DUSP18, FASLG, HSPA1A, MDK, S100A8, RPS27A, VWF, CXCL12, SPON2, LAMC1, ICAM3, MMP9, IL15, SELPLG, LYZ, LAMB2, LGALS1, VCAM1, ALOX5AP, TGFB1, CALR, F13A1, ANGPT1, VEGFC, TLN1, JAM3, CD22, S100A9, C3, COL6A3, VCAN, DLK1, JAG1, ADAM12, LY86, BTLA, UBA52, ICAM1, HSP90B1, CD14, HSPA8, IL1B, ADAM9, MFNG, NID1, PSEN1, THBS1, ICAM5, FN1, IL7, IL16

Column: Table2.xlsx-STAD_LRIs-R
Genes (22): ADRB2, ITGAL, ITGB1, LAIR1, CD180, TGFBR1, NOTCH1, ALOX5, TLR2, RPSA, ITGB3, TLR4, TLR6, CD79A, FAS, IL2RG, ITGA2B, TLR1, SDC3, ITGB2, CD4, PTPRC

Column: Table2.xlsx-CRC_LRIs-L
Genes (76): ADAM28, CD14, SELPLG, VEGFC, BDNF, ADAM9, IL7, CXCL3, S100A9, COL6A3, COL4A2, FGF2, ICAM3, S100A8, BST1, TLN1, MRC1, THBS1, UBC, TGFB2, PDGFB, EFNB2, PSAP, SYK, ADAM17, HRAS, GPI, APP, SERPINE1, LTF, GNAI2, DUSP18, ANGPT1, LGALS3BP, LGALS1, HEBP1, FASLG, LAMB2, RPS27A, IL16, MDK, LAMC1, HSP90B1, MMP1, TGFB1, IL15, CCL5, VWF, NID1, CALM1, ADAM12, UBA52, VCAN, PON2, C3, CALR, CXCL16, LYZ, LTBP1, ICAM1, CALM2, GNAS, JAM3, TFPI, TNFSF10, HSPA1A, CALM3, TIMP2, TCTN1, LTB, VCL, MMP9, F13A1, SPON2, CXCL5, HLA-B

Column: Table2.xlsx-CRC_LRIs-R
Genes (43): TLR1, KCNA3, ITGA2B, ITGA6, TNFRSF10C, TBXA2R, ITGAL, F2R, TGFBR2, IGF1R, HLA-F, ITGB2, PTPRC, ADRA2A, PTPRA, CANX, GP6, MYLK, HTR2A, ITGB3, ITGA2, ITGA4, ITGAV, TLR4, SDC4, AMFR, PECAM1, RPSA, CAV1, ITGB1, TNFRSF1A, PTPRF, TMEM67, GP1BA, PTGIR, TLR6, ITGB5, IL2RG, TLR7, TLR2, SORT1, GP9, FCGR2A

Column: Table2.xlsx-LUAD_LRIs-L
Genes (90): JAG1, CD14, TGFB1, NRG1, DLK1, CALM3, LAMB1, NLGN1, HSP90B1, COL18A1, BGN, NCAM1, LAMA1, SORBS1, CALM1, SERPINE1, LAMA2, CALR, F13A1, ICAM3, ALOX5AP, LAMB3, APOB, THBS1, NID1, LAMC1, LAMA5, GPI, SEMA3D, MMP9, COL5A3, TLN1, FBN1, PDGFB, SEMA6A, JAG2, SEMA3B, ADAM23, SPON2, ADAM15, VCAM1, COL6A2, EDIL3, SEMA3F, VEGFA, SYK, MFNG, SLIT1, S100A8, L1CAM, ANXA1, SEMA7A, COL1A2, COL1A1, SLIT2, GAS6, NXPH3, COL2A1, LGALS1, COL5A1, LYZ, CNTN2, TNFSF10, PSEN1, ADAM9, C3, VCAN, SEMA3C, COL4A3, S100A9, HLA-B, ICAM1, RPS27A, VEGFB, COL4A1, RPH3A, JAM3, GNAI2, SELPLG, LAMA3, PSAP, DUSP18, HRAS, MDK, VWF, HSPA1A, AGRN, FN1, FABP5, COL6A1

Column: Table2.xlsx-LUAD_LRIs-R
Genes (50): DYSF, PLXNA2, TLR2, GPC1, NOTCH2, NRXN2, TNFRSF10C, F2R, TLR6, ITGB3, TLR4, NRP1, ALOX5, RPSA, MYLK, ITGB7, ITGA5, ALK, CANX, PTPRF, COL17A1, CACNA1C, ITGAV, ITGAX, AXL, ATP1A3, TLR1, DDR2, TBXA2R, RXRA, AMFR, NRXN3, NOTCH1, GRIN2D, NRXN1, GP1BA, ITGA1, ITGA2B, ITGB4, NOTCH4, NOTCH3, GP6, ITGAL, SDC3, PTPRC, ITGB1, ITGB2, SORT1, FCGR2A, NT5E

Column: Table4.xlsx-Panel_Chen_et_al_Zhu_et_al-L
Genes (22): APOC2, GPC6, EFEMP2, TF, INHA, WNT1, SFRP1, CDH1, BMP7, BTC, HGF, POMC, PLAU, GPC3, HPX, AREG, LPL, WNT4, PTHLH, ADM, SERPINC1, NTF3

Column: Table4.xlsx-Panel_Chen_et_al_Zhu_et_al-R
Genes (16): PTH1R, FZD7, ACVR2B, CDH2, GPC1, LDLR, GPIHBP1, FZD2, SDC2, ERBB3, NTRK2, SDC1, ADRB2, LRP1, AQP1, VIPR1
